Gene lists read by software from the paper's tables and supplementary files (Rummagene). Names were converted to human gene symbols, whatever the organism studied; row order is not kept.

Genes (1228): A1BG, A2M, A2ML1, A4GNT, ACE, ACE2, ACHE, ACP3, ACP5, ACRV1, ACVR1, ACVR1B, ACVR1C, ACVR2A, ACVRL1, ACYP1, ADA2, ADAM10, ADAM17, ADAMDEC1, ADAMTS8, ADIPOQ, ADPGK, ADPRS, AEBP1, AGER, AGR2, AGR3, AGRN, AGT, AHSG, ALB, ALCAM, ALPG, ALPI, ALPL, ALPP, AMBP, AMIGO1, AMY2A, AMY2B, ANG, ANGPT1, ANGPT2, ANGPTL3, ANGPTL4, ANGPTL6, ANGPTL7, ANPEP, ANTXR1, AOC1, AOC3, APCS, APLP2, APOA4, APOD, APOE, APOF, APOH, APOM, APP, ARB2A, AREG, ARSB, ART1, ART3, ART4, ART5, ASAH1, ASGR2, ASPN, ATP1B1, ATP1B3, ATRN, AVP, AXL, AZGP1, B2M, B3GALNT2, B3GAT3, B3GLCT, B3GNT3, B3GNT7, B4GALNT1, B4GALT4, B4GALT5, BDNF, BGN, BLVRB, BMP6, BMPER, BMPR1A, BMPR2, BOLA1, BOLA3, BPI, BPIFA2, BPIFA3, BPIFB1, BPIFB2, BPIFC, BSG, BST1, BST2, BTBD17, BTC, BTLA, BTN2A2, BTN3A1, C1QB, C1QC, C1QL1, C1QL2, C1QL4, C1QTNF1, C1QTNF3, C1QTNF4, C1QTNF5, C1QTNF6, C1QTNF9, C1RL, C1S, C1orf56, C2, C22orf15, C2orf66, C3, C4A, C4BPB, C5, C6, C6orf58, C7, C8A, C8B, C8G, C9, CA10, CA11, CA12, CA14, CA4, CA6, CACNA2D1, CADM1, CALCA, CALR, CALU, CAPG, CARTPT, CBLN1, CBLN2, CBLN4, CCDC134, CCER2, CCL1, CCL11, CCL15, CCL16, CCL17, CCL18, CCL2, CCL23, CCL24, CCL25, CCL3, CCL4, CCL4L1, CCL7, CCL8, CD14, CD160, CD177, CD180, CD19, CD1A, CD1B, CD1D, CD1E, CD2, CD200, CD207, CD209, CD22, CD226, CD244, CD248, CD274, CD276, CD28, CD300C, CD300E, CD300LG, CD302, CD33, CD34, CD38, CD3G, CD4, CD44, CD46, CD48, CD5, CD55, CD58, CD59, CD5L, CD68, CD69, CD7, CD70, CD79A, CD79B, CD83, CD84, CD86, CD8A, CD8B, CD93, CD96, CDCP1, CDH1, CDH11, CDH13, CDH18, CDH2, CDH20, CDH8, CDHR2, CDNF, CEACAM1, CEACAM16, CEACAM18, CEACAM3, CEACAM5, CEACAM8, CELA2A, CELA2B, CELA3A, CELA3B, CER1, CES1, CFB, CFC1, CFD, CFH, CFHR1, CFHR2, CFHR3, CFHR4, CFHR5, CFI, CFP, CGA, CHAD, CHGA, CHIA, CHIT1, CHN1, CHRDL2, CHST11, CHST4, CHST6, CIAO2A, CILP, CKMT1A, CLCA4, CLEC10A, CLEC11A, CLEC12A, CLEC3B, CLEC4C, CLEC4D, CLEC4M, CLEC9A, CLPS, CLSTN3, CLU, CNDP1, CNOT9, CNPY2, CNPY3, CNTFR, CNTN1, CNTN2, CNTN4, CNTN5, COCH, COL10A1, COL18A1, COL1A1, COL21A1, COL26A1, COL2A1, COL3A1, COL4A2, COL4A3, COL5A1, COL5A2, COL6A1, COL6A2, COL9A1, COL9A3, COLEC10, COLEC12, COLGALT1, COMP, CP, CPA1, CPA2, CPA4, CPB1, CPB2, CPE, CPM, CPN2, CPVL, CPXM1, CRELD2, CRHBP, CRIM1, CRISP2, CRISP3, CRLF1, CRP, CRTAM, CSF1, CSF1R, CSF2, CSF2RA, CSF2RB, CSF3, CSF3R, CSH1, CSN3, CST1, CST2, CST3, CST4, CST5, CST6, CST7, CST8, CST9L, CSTA, CSTB, CTBS, CTF1, CTHRC1, CTLA4, CTRB1, CTRB2, CTSA, CTSB, CTSC, CTSD, CTSH, CTSK, CTSL, CTSS, CTSW, CUTA, CX3CL1, CXADR, CXCL1, CXCL16, CXCL2, CXCL3, CXCL8, CXCL9, DCN, DDR2, DEFA5, DEFA6, DEFB116, DEFB129, DEFB134, DIPK2B, DKK3, DLK1, DLL4, DMKN, DMP1, DNASE1, DNASE1L2, DNASE1L3, DNASE2, DNASE2B, DPEP1, DPEP2, DPEP3, DPP4, DPP7, DPT, DSG1, DSG2, DSG3, ECM1, EDA, EDIL3, EFEMP1, EFEMP2, EFNA1, EFNA2, EFNA4, EFNB1, EFNB2, ELN, EMILIN1, ENDOU, ENG, ENO1, ENPP1, ENPP2, ENPP6, EPCAM, EPGN, EPHA2, EPHA3, EPHA7, EPHB1, EPHB2, EPHB6, EPO, EPYC, ERAP1, ERAP2, ERBB2, ERBB3, ERBB4, EREG, ERO1A, ERP29, ESM1, F10, F11, F11R, F12, F13B, F2, F3, F7, FAM20A, FAM20C, FAM3A, FAM3B, FAM3C, FAM3D, FAP, FAS, FASLG, FBLN1, FBLN2, FBLN5, FBN1, FCAR, FCER1A, FCER2, FCGR2A, FCGR2B, FCGR3A, FCGR3B, FCN1, FCRL5, FETUB, FGF1, FGF16, FGF17, FGF18, FGF19, FGF21, FGF23, FGF3, FGF4, FGF5, FGF6, FGF8, FGF9, FGFBP3, FGFR2, FGFR3, FGG, FGL1, FKBP10, FKBP2, FKBP9, FLRT2, FLT1, FLT3, FLT3LG, FLT4, FMOD, FNDC5, FNDC7, FOLR1, FOLR2, FOLR3, FSHB, FST, FSTL1, FSTL3, FSTL5, FUCA1, FUCA2, FURIN, FXN, FXYD3, GABBR1, GALNS, GALNT1, GALNT14, GALNT2, GALP, GAS1, GASK1A, GAST, GBP1, GC, GCSH, GDF11, GDF15, GDF6, GDF7, GDF9, GDNF, GFER, GGH, GGT1, GH1, GH2, GHR, GIP, GKN1, GLA, GLB1L2, GLIPR2, GLTPD2, GM2A, GNAS, GNS, GP1BA, GP1BB, GP2, GP5, GP6, GPA33, GPC1, GPC4, GPHA2, GPHB5, GPI, GPIHBP1, GPLD1, GPX5, GPX7, GREM2, GSN, GUCA2A, GUCA2B, GUSB, GZMA, GZMB, H6PD, HAVCR2, HBEGF, HEXA, HFE, HINT2, HLA-A, HMGB1, HP, HPR, HPX, HRG, HS3ST1, HS6ST1, HSP90AB1, HSPA13, HSPA5, HSPB6, HSPG2, HYAL1, HYOU1, IAPP, IBSP, ICAM1, ICAM2, ICAM3, ICAM5, ICOS, ICOSLG, IFNA14, IFNA16, IFNA17, IFNA21, IFNA4, IFNA5, IFNA6, IFNA8, IFNAR1, IFNAR2, IFNG, IFNGR2, IFNL1, IFNL2, IFNL3, IFNW1, IGF1, IGF1R, IGF2, IGFBP1, IGFBP2, IGFBP3, IGFBP6, IGFBP7, IGFBPL1, IGFL1, IGFL2, IGFL4, IGSF8, IL10RA, IL10RB, IL11, IL11RA, IL12B, IL12RB1, IL13RA1, IL13RA2, IL15RA, IL17A, IL17C, IL17RA, IL17RB, IL18, IL18R1, IL18RAP, IL19, IL1B, IL1R1, IL1R2, IL1RAP, IL1RAPL2, IL1RN, IL2, IL20, IL21, IL21R, IL22RA2, IL23R, IL25, IL2RA, IL2RB, IL2RG, IL3, IL31, IL33R, IL34, IL36G, IL36R, IL3RA, IL4, IL4R, IL5, IL5RA, IL6, IL6R, IL7, IL7R, IL9, INHBA, INHBB, INHBC, INSL3, INSL5, ISM1, ISM2, ITGA5, ITGAV, ITGB1, ITGB2, ITGB3, ITGB4, ITGB5, ITGB6, ITGB8, ITGBL1, ITIH1, ITIH3, ITIH4, IZUMO1R, JAG1, JAG2, JAM2, JAM3, JAML, JCHAIN, KAZALD1, KDR, KEL, KIR2DL3, KIR2DL4, KIRREL2, KITLG, KLK1, KLK10, KLK11, KLK15, KLK2, KLK3, KLK5, KLK6, KLK8, KLK9, KLRB1, KLRC1, KLRC2, KLRD1, KNG1, L1CAM, LACRT, LAIR1, LAIR2, LAMP1, LAMP3, LAT, LBP, LCN1, LCN12, LCN15, LCN2, LCN8, LDLRAD2, LECT2, LEFTY1, LEP, LEPR, LGALS1, LGALS3, LGALS3BP, LGALS9, LGMN, LHB, LIF, LIFR, LILRA2, LILRA4, LILRA5, LILRA6, LILRB1, LILRB3, LILRB4, LILRB5, LINGO1, LIPA, LIPH, LNPEP, LOXL2, LOXL3, LPO, LRFN5, LRG1, LRIG1, LRPAP1, LRRC4B, LRTM2, LTA, LTBR, LTF, LTK, LUM, LUZP2, LVRN, LY6H, LY86, LY9, LYG1, LYG2, LYPD1, LYPD8, LYZ, M6PR, MADCAM1, MAG, MAMDC2, MAN2B1, MANBA, MANEAL, MANF, MATN2, MATN3, MCAM, MCEE, MDGA1, MELTF, MEP1B, MESD, METRNL, METTL24, MFAP4, MFNG, MGAT3, MIA, MICA, MIF, MME, MMP1, MMP13, MMP14, MMP2, MMP3, MMP7, MMP9, MPL, MPO, MRC1, MRC2, MSLN, MSMB, MSR1, MSRB2, MST1, MST1R, MSTN, MTHFD2, MUC13, MXRA8, MYDGF, MYG1, MYL1, MYOC, NAAA, NAGA, NAGLU, NBL1, NCAM1, NCR1, NCR3, NECTIN1, NECTIN2, NECTIN3, NECTIN4, NELL2, NENF, NEO1, NETO1, NGF, NGFR, NHLRC3, NLGN1, NLGN3, NME3, NOG, NOMO1, NPC2, NPPA, NPPB, NPR1, NPR2, NPR3, NPTN, NPTX1, NPTX2, NPY, NRCAM, NRG1, NRG2, NRN1L, NRP1, NRXN1, NRXN2, NTF3, NTM, NTN1, NTNG1, NTNG2, NTRK1, NTRK2, NTRK3, NUCB1, NUCB2, NUDT9, NXPH3, OAF, OBP2A, OC90, OIT3, OLFM1, OLFM2, OLFM4, OLFML2A, OLR1, OMG, OPCML, ORM1, ORM2, OSMR, OSTN, OTOR, P4HB, PAEP, PAPPA2, PATE4, PCDH15, PCDH17, PCDH18, PCDH9, PCDHGB5, PCOLCE, PCOLCE2, PCSK1, PCSK7, PCSK9, PDCD1, PDCD1LG2, PDCD6IP, PDGFA, PDGFD, PDGFRA, PDGFRB, PDGFRL, PDIA2, PDIA3, PDIA5, PEPD, PF4, PF4V1, PGA4, PGC, PGF, PGLYRP3, PGLYRP4, PI3, PIBF1, PIGR, PIK3IP1, PILRA, PIP, PLA1A, PLA2G10, PLA2G15, PLA2G1B, PLA2G2A, PLA2G2F, PLAC9, PLAUR, PLBD1, PLOD1, PLOD3, PLXDC1, PLXDC2, PLXNB3, PLXNC1, PM20D1, PMCH, PMEL, PNLIP, PNLIPRP1, PNLIPRP2, PNOC, PODN, POMC, PON1, POSTN, PPBP, PPIB, PPIC, PPT1, PPY, PRAP1, PRDX4, PRG2, PRG3, PRKCSH, PRLR, PROC, PROCR, PROS1, PRSS27, PRSS3, PRSS53, PRSS8, PRTG, PRTN3, PSG1, PSG11, PSG2, PSG3, PSG4, PSG5, PSG6, PSG8, PSG9, PSPN, PTGDS, PTH, PTN, PTPRJ, PTPRM, PTX3, PVR, QPCT, RAET1E, RAMP2, RARRES1, RARRES2, RBM3, RBP4, RCN1, REG1A, REG1B, REG3A, REG3G, REG4, REN, RET, RGMA, RLN3, RNASE1, RNASE10, RNASE2, RNASE3, RNASE4, RNASE6, RNASE7, RNASE8, RNASET2, RNF128, RNF43, ROBO1, RSPO3, RTN4RL1, S100A13, S100A7, S100A9, SCARA5, SCARF2, SCG2, SCG3, SCG5, SCGB1A1, SCGB3A1, SCGN, SCN1B, SCN3B, SCRG1, SDF2, SDHAF4, SELL, SEMA4D, SEMA7A, SEMG1, SERPINA1, SERPINA10, SERPINA12, SERPINA3, SERPINA4, SERPINA9, SERPINB2, SERPINC1, SERPIND1, SERPINE1, SERPINE2, SERPINF1, SERPINF2, SERPING1, SERPINH1, SERPINI1, SERPINI2, SEZ6, SFN, SFRP1, SFRP2, SFTPA1, SFTPA2, SFTPD, SGSH, SHBG, SIAE, SIGLEC1, SIGLEC5, SIGLEC6, SIGLEC9, SIRPB1, SIRPB2, SLAMF1, SLAMF6, SLAMF7, SLAMF8, SLC3A2, SLITRK6, SLURP1, SMOC1, SMPD1, SMPDL3A, SMR3A, SMR3B, SNTB1, SOD3, SOST, SPACA3, SPACA4, SPACA5, SPARC, SPINK1, SPINK13, SPINK14, SPINK4, SPINK6, SPINK7, SPINK8, SPINT2, SPINT3, SPOCK1, SPON1, SPON2, SPRING1, SRGN, SST, ST13, ST3GAL1, ST6GAL1, STC1, STC2, SUSD4, TAC3, TAFA1, TAFA2, TAFA3, TAFA4, TAFA5, TAGLN2, TCN2, TEK, TEX101, TFF1, TFF2, TFF3, TFPI, TFRC, TGFB2, TGFBI, TGFBR3, THBD, THSD1, THY1, TIE1, TIGIT, TIMP1, TIMP2, TIMP4, TLL1, TLR2, TLR3, TLR4, TMEFF2, TMEM25, TMPRSS11B, TNF, TNFAIP6, TNFRSF10B, TNFRSF10D, TNFRSF11A, TNFRSF11B, TNFRSF14, TNFRSF18, TNFRSF1A, TNFRSF1B, TNFRSF21, TNFRSF4, TNFRSF6B, TNFRSF8, TNFRSF9, TNFSF11, TNFSF12, TNFSF14, TNFSF18, TNFSF4, TNFSF8, TNR, TOR1B, TPBG, TPP1, TPSB2, TPST1, TPST2, TRB, TREM1, TREM2, TREML1, TRH, TSHB, TSKU, TTC13, TTR, TUB, TULP1, TWSG1, TXN, TXNDC12, TXNDC5, TYRO3, ULBP1, ULBP2, ULBP3, UNC5C, VASN, VEGFA, VEGFB, VEGFC, VEGFD, VIP, VIT, VNN1, VNN2, VTN, VWA1, VWC2, VWC2L, VWCE, WFDC12, WFDC13, WFDC2, WFDC5, WFDC9, WFIKKN2, XPNPEP2, ZG16B, ZPBP2
Column: 41597_2024_3697_MOESM1_ESM.xlsx-Table_1-Unnamed_7

Genes (103): AMIGO1, APOF, B4GALT5, BPI, BPIFB2, BPIFC, C2, C9, CALR, CD209, CD300C, CD46, CDH1, CDH20, CELA2A, CFHR2, CHST11, CHST6, CLCA4, CLEC3B, CNOT9, COL2A1, COL5A1, COL6A2, CTSC, CTSW, DMKN, DMP1, DNASE2B, EDIL3, EFEMP1, ENPP2, F12, FAM20A, FGF23, FKBP9, FNDC7, FOLR1, FURIN, GABBR1, GALNS, GALNT2, GBP1, GC, GGT1, GPC1, HEXA, HS6ST1, HYOU1, ICAM3, ICAM5, IFNA14, IFNA16, IFNA17, IFNA21, IFNA4, IFNA5, IFNA6, IFNA8, IFNG, IFNL1, IFNW1, IL11RA, IL17RA, IL18R1, IL1B, IL23R, IL34, ITGA5, ITGB2, ITGB3, LGALS9, LOXL3, LTA, LVRN, MELTF, METRNL, MMP7, NELL2, NHLRC3, OAF, ORM1, PIBF1, PLBD1, PRSS8, RBP4, REG4, SCARF2, SERPINA12, SERPIND1, SERPINI1, SHBG, SIGLEC1, SMOC1, SMPDL3A, SOST, STC1, TGFB2, TNF, TNFSF12, TNFSF14, TPST2, TWSG1
Column: 41597_2024_3697_MOESM2_ESM.xlsx-Sheet1-Gene_name

Genes (28): B4GALT5, C2, CDH20, CHST6, COL5A1, COL6A2, CTSC, CTSW, DMP1, F12, GALNS, GALNT2, GGT1, HYOU1, ICAM3, ICAM5, IFNA14, IFNA16, IFNA17, IFNA21, IFNA5, IFNA6, IFNA8, IFNG, ITGA5, ITGB3, LGALS9, LTA
Column: 41597_2024_3697_MOESM6_ESM.xlsx-Sheet1-Unnamed_0

Genes (14): COL5A1, COL6A2, CTSW, DMP1, F12, GALNS, GALNT2, HYOU1, ICAM3, ICAM5, ITGA5, ITGB3, LGALS9, LTA
Column: 41597_2024_3697_MOESM7_ESM.xlsx-Sheet1-Unnamed_0

Paper: PMC11316812
